Paper: PMC8712770 (part 3 of 5)
Source: Rummagene, which extracts columns of genes from supplementary tables. Genes are given as human symbols even where the study used another organism, and not in the table's order.

Column: Table4.XLSX-PvG-gene_name_x
Caption: Click here for additional data file
Genes (930): A4GALT, ABAT, ABCA1, ABCD1, ABCG2, ABI3BP, ABTB2, ACBD7, ACTN3, ACVR2B, ACVRL1, ADA, ADAM12, ADAM19, ADAM33, ADAMTS1, ADAMTS12, ADAMTS14, ADAMTS8, ADCY1, ADCY2, ADCYAP1R1, ADGRG6, ADGRL4, AFAP1L2, AHNAK2, ALDH1A3, AMIGO1, AMOTL2, ANGPTL2, ANO2, ANO4, ANO5, ANPEP, ANXA5, AP1M2, APCDD1L, APELA, APOL4, APOLD1, AQP1, ARAP3, ARHGAP18, ARHGAP31, ARHGDIB, ARHGEF4, ARHGEF6, ARL4D, ASPNAT, ASRGL1, ATCAY, ATP10A, ATP11A, ATP1A3, ATP8A2, ATRNL1, B4GALT5, B4GALT6, BAALC, BARD1, BCAM, BCHE, BCL2, BCL3, BDKRB2, BEGAIN, BGN, BHLHE40, BHLHE41, BMP1, BMP4, BNC2, BRSK2, C1QTNF1, C2CD4C, C2orf66, C3AR1, C5, C7, CA14, CA8, CADM2, CALB1, CALCB, CALHM5, CARD10, CAV1, CAVIN3, CCDC9B, CD109, CD40, CD44, CD82, CDCP1, CDH11, CDH13, CDHR1, CDKN1A, CDKN1B, CDKN2A, CDO1, CENPV, CER1, CERKL, CFAP52, CFAP95, CFH, CFHR1, CFI, CGN, CHGA, CHODL, CHRNA1, CHST11, CHST9, CHSY1, CITED2, CKB, CLDN11, CLDN19, CLDN3, CLEC11A, CLGN, CMKLR1, CMYA5, CNKSR1, CNKSR2, CNTFR, CNTN1, CNTN5, COL13A1, COL14A1, COL16A1, COL1A1, COL1A2, COL24A1, COL27A1, COL2A1, COL3A1, COL5A1, COL6A2, COL6A3, COL7A1, COL8A2, COL9A1, COL9A3, CORO2B, CPNE4, CPZ, CRABP1, CRB2, CRLF1, CRMP1, CRYAA, CRYBA4, CRYBB1, CRYBG2, CRYGC, CRYGD, CRYGS, CSPG4, CTDSPL, CTHRC1, CTNNA2, CTNND2, CTRB1, CTSB, CTSK, CUBN, CUX2, CXCL1, CXCL10, CXCL12, CXCL13, CXCL14, CXCL5, CXCL6, CYP4X1, CYRIA, CYTL1, DACH1, DAZL, DCAF12L1, DCBLD1, DCC, DCDC2, DCLK1, DCLK2, DCN, DDIT4L, DENND3, DGKI, DHRS13, DIO2, DLC1, DLK1, DMRTC1B, DNAH11, DNMBP, DOCK10, DOCK4, DPF3, DPYSL3, DSC2, DSP, DTX4, DUSP29, DUSP4, DUSP5, DUSP6, DYNLL2, DYSF, E2F1, E2F8, EBF1, EBI3, ECE1, ECM1, EDIL3, EDNRA, EFHD1, EGR1, EHBP1L1, EHD2, ELK3, ELL2, ELMO1, ELN, ELOVL3, ELOVL7, EMILIN1, EMILIN3, EMP1, ENG, ENTREP1, EOGT, EPAS1, EPB41, EPCIP, EPHA10, EPHB1, EPHB2, EPHB3, ERBB4, ERC2, ERG, ERRFI1, ESRP1, ETV1, ETV4, ETV5, ETV6, EVA1A, EVA1C, EXPH5, F13A1, F2R, F2RL1, F3, FABP4, FABP5, FAM114A1, FAM117A, FAM169A, FAM236A, FAS, FBLIM1, FBLN7, FBN1, FBN2, FBN3, FBXL8, FERMT1, FGD4, FGF19, FGF4, FGF5, FGFBP3, FGFR3, FHL3, FIBCD1, FILIP1, FLT1, FMN1, FMNL3, FN1, FOLR1, FOSB, FOSL2, FOXC1, FOXD1, FOXN4, FREM1, FST, FURIN, FUT8, FXYD7, FZD3, FZD5, GABRE, GAL, GALNT15, GALNT2, GALNT6, GAP43, GAS1, GASK1A, GATA6, GATM, GBP2, GBP3, GDF10, GDF15, GEM, GJA8, GJB2, GKAP1, GLB1L2, GLB1L3, GLI1, GLT8D2, GNG2, GPC3, GPC4, GPD1, GPM6A, GPR143, GPR19, GPR3, GPRIN1, GPRIN2, GPSM3, GRB14, GREB1L, GREM1, GRHL2, GRIA3, GRID2, GSN, GSTP1, GXYLT2, GYPC, GZMA, H1-0, H1-1, H1-10, H1-4, H1-5, H2BC18, H3-4, H3C1, H3C13, H3C2, H4C14, H4C15, H4C2, H4C3, H4C4, H4C8, HAPLN1, HAVCR2, HCN2, HEBP1, HECW2, HES3, HES6, HEY1, HEY2, HHIP, HIC1, HIF1A, HIVEP3, HLA-A, HLA-G, HMGA1, HMGA2, HMGB2, HMOX1, HOOK1, HOXB2, HOXB3, HR, HS3ST3A1, HS3ST3B1, HSD17B2, HTR7, HTRA1, HTRA3, ICOSLG, ID4, IER5, IFI16, IFI44, IFI44L, IFIT2, IFIT3, IFITM1, IGDCC3, IGFBP5, IGFBP7, IGFL2, IGFL3, IKBKE, IKZF2, IL11, IL4R, ILDR2, IMPA2, INHBB, INHBE, INSM1, INSYN2B, IRF2BPL, IRF6, IRS4, IRX2, ISLR, ISLR2, ISYNA1, ITGA1, ITGA11, ITGA2, ITGA4, ITGA5, ITGA8, ITGAV, ITGB1, ITGB3, ITM2C, ITPKB, JAG1, JCAD, JDP2, JPH2, JUN, JUNB, KANK2, KANK4, KCNE4, KCNG1, KCNG3, KCNJ11, KCNJ4, KCNJ5, KCNQ2, KCNS3, KDR, KIAA1549L, KIAA1755, KIT, KLF10, KLF15, KLF7, KLHDC8A, KLHL23, KLHL4, KLKB1, KLRG2, KRT19, KRT7, L1CAM, L1TD1, LACC1, LAMA2, LAMA4, LAMB1, LAMC2, LAMC3, LAMP5, LEF1, LEFTY2, LEMD1, LGALS1, LGALS3, LGALS9, LGALSL, LHFPL6, LHX1, LIF, LIFR, LIMCH1, LIMK2, LIMS1, LIMS3, LIN28A, LITAF, LIX1, LMCD1, LMNTD2, LMOD1, LOX, LOXL4, LPAR3, LRATD2, LRIG3, LRP1, LRP2, LRRC1, LRRC15, LRRC32, LRRC66, LRRN1, LTBP2, LUM, LY6E, LY6H, LYN, LZTS1, MAEL, MAFB, MAL2, MATN2, MATN3, MCHR1, MEDAG, MEF2C, MEIS3, MET, MFAP3L, MFAP4, MFAP5, MFSD2A, MGAT3, MGAT4A, MGP, MGST1, MICAL2, MITF, MIXL1, MLC1, MMP13, MMP14, MMP2, MMP25, MMP9, MMRN1, MOV10L1, MOXD1, MPPED2, MRAP2, MRC2, MSC, MSN, MT2A, MVP, MX1, MXRA5, MYLK2, MYO1B, MYOCD, NALCN, NALF1, NAV3, NCKAP5, NCOR2, NDNF, NEDD4L, NEFL, NEFM, NELL2, NETO1, NFIC, NIBAN1, NIBAN2, NID2, NKAIN2, NKAIN3, NKD2, NMU, NNMT, NOG, NOTCH1, NOX4, NOXA1, NPY, NPY2R, NR3C2, NRK, NRP1, NSUN7, NT5E, NTM, NUP210, NUP62CL, OAS3, OCA2, OSBPL1A, OSMR, OSTF1, OTX1, OTX2, OXCT2, P4HTM, PAK3, PAPPA2, PAPSS2, PAQR5, PARD6B, PARP14, PC, PCDH17, PCDHGA10, PCDHGA12, PCDHGC4, PCDHGC5, PCOLCE2, PCSK1, PDE3B, PDE4A, PDE6B, PDGFRA, PDIA5, PEAK1, PFKFB3, PHGDH, PHLDA1, PHLDA2, PHLDA3, PHLDB2, PHLPP1, PID1, PIK3IP1, PIP5K1B, PITX3, PLA2R1, PLAAT4, PLAAT5, PLAT, PLAU, PLBD2, PLCL1, PLD1, PLD3, PLEKHA6, PLEKHA7, PLEKHG4B, PLEKHH1, PLEKHH2, PLK3, PLP2, PLPP4, PLXND1, PM20D2, PMEL, PMEPA1, PODN, PODNL1, PON2, POU2F2, POU3F1, PPARA, PPFIBP1, PPM1H, PPP1R1A, PRDM16, PREX2, PRICKLE1, PRIMA1, PRKAR2B, PRKCB, PRODH, PROM1, PROX1, PRRX1, PRSS8, PSD3, PTGER2, PTH1R, PTHLH, PTN, PTPRE, PTPRU, PYGM, RAB11FIP1, RAB11FIP4, RAB17, RAB19, RAB7B, RALB, RALGPS2, RAP2B, RAPGEF5, RAPSN, RARRES2, RASA3, RASA4, RASA4B, RASAL1, RASSF2, RBP7, RCN3, RELN, RET, REXO2, RFLNB, RGL1, RGS16, RGS2, RGS4, RGS5, RHBDF2, RHOJ, RIN1, RIPK4, RIPOR2, RIPPLY1, RND2, RNF152, RNF212, ROBO2, RPRM, RPRML, RRM2, RSU1, RTN4R, RUNX1, RUNX1T1, RUNX2, RYR3, S100A10, S100A11, S100A16, S100A4, S100A6, SACK1B, SALL3, SAMD9, SAT1, SATB2, SCG2, SCML2, SCN4A, SCN9A, SCUBE3, SEC14L5, SEC24D, SEMA3B, SEMA3D, SERPINH1, SERPINI1, SERTAD4, SFXN3, SGCD, SH2B3, SH2D4A, SH3BGRL3, SH3TC2, SHANK2, SHC1, SHF, SIGLEC15, SIK1, SIX1, SKAP2, SKIDA1, SKIL, SKP2, SLC12A8, SLC16A10, SLC17A9, SLC1A3, SLC27A2, SLC27A6, SLC29A2, SLC2A4, SLC36A1, SLC38A5, SLC43A2, SLC4A4, SLC5A3, SLC7A11, SLC7A3, SLC7A5, SLC7A8, SLC9A9, SLFN5, SMAD6, SMAD7, SNAP91, SNTG2, SORCS1, SORCS2, SORL1, SOSTDC1, SOWAHD, SOX3, SOX6, SP100, SP8, SPEF2, SPRED2, SPRED3, SPRY1, SPRY4, SRGN, SRPX, SRPX2, SSC5D, SSH1, ST3GAL1, ST3GAL2, ST6GAL2, STC1, STEAP2, STEAP3, STING1, STK10, STK26, STK32A, STMN2, STMN3, STON2, STOX1, SUCO, SULF2, SVIL, SYDE2, SYNDIG1, SYNE2, SYNJ2, SYNPO2, SYT13, SYT17, SYT9, TAFA4, TAGLN2, TAP2, TBX10, TENM2, TENT5B, TFAP2C, TFPI, TFPI2, TGFB1, TGFB1I1, TGFB3, TGFBI, TGFBR3, TGM2, THBS2, THEM5, THSD4, THY1, TIGD4, TIMP1, TIMP4, TJP3, TLCD4, TLE3, TLL2, TLR4, TM4SF1, TMC3, TMCC3, TMEFF1, TMEFF2, TMEM100, TMEM119, TMEM132B, TMEM158, TMEM170B, TMEM178A, TMEM232, TMEM255A, TMEM51, TMEM52, TMEM88, TMEM97, TMSB15A, TNC, TNFAIP2, TNFAIP6, TNFRSF10A, TNFRSF10D, TNFRSF19, TNFRSF21, TNFRSF9, TNFSF11, TNNC1, TNNI1, TNNT2, TP53I3, TPPP, TRIB2, TRIM17, TRIM22, TRIM38, TRIM47, TRIM62, TRIM71, TRIML2, TRIO, TRNP1, TRPC4, TRPV2, TSC22D1, TSHZ3, TSPAN2, TUB, TUBA4A, UBASH3B, UCN2, UCP2, ULBP2, UNC13A, USP2, UTRN, VASP, VAV3, VCAM1, VCAN, VEGFA, VEGFC, VEPH1, VGF, VTN, WDR25, WDR86, WIF1, WNT11, WNT8B, WSCD2, WWTR1, YPEL1, ZIC5, ZMAT3, ZNF367, ZNF467, ZNF469, ZNF483

Column: Table4.XLSX-PvD-gene_id
Caption: Click here for additional data file
Genes (753): ABCA8, ABCC3, ABCD1, ACTA2, ACTN1, ACVR2B, ACVRL1, ADAM12, ADAM19, ADAMTS12, ADAMTS14, ADAMTS16, ADAMTS4, ADAMTS6, ADAMTSL2, ADGRL4, AFF2, AHNAK2, ALDH1A3, ALPL, AMIGO2, ANKRD1, ANKRD18B, ANO4, ANPEP, ANXA5, AOX1, APCDD1L, APELA, APOE, APOL4, AQP1, ARHGAP18, ARHGAP26, ARHGAP31, ARHGDIB, ASPNAT, ATP10A, B4GALT6, BASP1, BCAT1, BCL2, BEGAIN, BGN, BHLHE40, BICC1, BMP1, BMP7, C1QL1, C3AR1, C5orf46, CA11, CADM1, CADM2, CADM3, CALCB, CALD1, CALHM5, CAMK2N1, CAMKV, CARD10, CAV1, CAV2, CAVIN3, CCDC160, CCDC3, CCDC88C, CCDC9B, CCIN, CCN2, CCN3, CD109, CD274, CD40, CD44, CD82, CDC42EP1, CDC42EP3, CDH11, CDH13, CDH24, CDH7, CDH8, CDKN1A, CDKN2A, CDO1, CEMIP, CFAP144, CFAP52, CFAP95, CFH, CFHR1, CGN, CHAC1, CHRNA1, CHST1, CKB, CLDN11, CLDN3, CLEC11A, CLUL1, CMKLR1, CNKSR2, CNTN1, CNTN5, COL12A1, COL13A1, COL14A1, COL15A1, COL16A1, COL1A1, COL1A2, COL2A1, COL3A1, COL4A1, COL4A3, COL4A4, COL5A1, COL5A3, COL6A2, COL6A3, COL8A1, COL9A1, COLGALT2, CORO2A, CORO2B, CPA4, CPNE4, CPVL, CPXM1, CPXM2, CRABP1, CRB2, CREB3L1, CRISPLD2, CRLF1, CRMP1, CRYAA, CRYAB, CRYBA4, CRYBB1, CRYBG1, CRYBG2, CRYGC, CRYGD, CSPG4, CST6, CTHRC1, CTNNA2, CTRB1, CUBN, CUX2, CXCL12, CXCL14, CXCL6, CXCR4, CYP4X1, CYTL1, DAAM2, DACT1, DCBLD1, DCN, DDR2, DENND3, DES, DGKI, DIO2, DIPK1A, DKK1, DLC1, DNAH11, DNAJC3, DOCK4, DOCK5, DPF3, DPYSL3, DSP, DTX4, DUSP2, DUSP29, DUSP4, DUSP6, DYNLT3, DYSF, EBF1, ECM1, EDIL3, EDN2, EDNRA, EEF2K, EFNA1, EFNA5, EHD2, ELL2, ELN, ELOVL3, ELOVL7, EMILIN1, EMILIN3, EMP1, ENG, ENTREP1, EPAS1, EPHA10, EPHB2, EPHB3, ERBB4, ERC2, ERG, ESRP1, ETV1, ETV4, ETV5, EVA1A, F13A1, F2RL1, FABP4, FABP5, FAM169A, FBLIM1, FBLN5, FBLN7, FBN1, FBN3, FERMT1, FGD4, FGF19, FGF4, FGF5, FHL3, FIBCD1, FILIP1, FKBP1A, FKBP1C, FLRT3, FLT1, FMN1, FN1, FOLR1, FOSL2, FOXC2, FOXD1, FOXN4, FOXO1, FOXS1, FST, FSTL3, FXYD5, FZD3, GALNT14, GALNT2, GALNT3, GALNT6, GAS1, GATA3, GATA6, GBP2, GBP3, GBX2, GDF15, GDF3, GJA8, GJB2, GJC2, GLB1L2, GLI1, GLT8D2, GNAL, GPA33, GPD1, GPM6A, GPR143, GPR19, GPR27, GREM1, GREM2, GRIA1, GRIA3, GRIA4, GRIN2D, GSG1L, GSN, GSTP1, GXYLT2, GZMA, H1-1, HAPLN1, HAVCR2, HECW2, HERPUD1, HES3, HEY1, HEY2, HFM1, HHIP, HIC1, HIF1A, HMGA1, HOXB2, HOXB3, HR, HSPA5, HTR7, HTRA1, HTRA3, ID2, ID4, IER3, IFITM10, IGDCC3, IGFBP3, IGFBP4, IGFBP5, IGFBP7, IGFL3, IKZF2, IL11, IL4R, IMPA2, INHBA, INHBB, IRF6, IRS4, IRX3, ISLR, ISLR2, ISYNA1, ITGA1, ITGA11, ITGA3, ITGA4, ITGA5, ITGB1, ITM2A, ITM2C, ITPKB, JAG1, JCAD, JUNB, KANK4, KCNE4, KCNG1, KCNH1, KCNJ4, KCNJ5, KCNK6, KCNS3, KIAA0513, KIAA1549L, KIAA1755, KIF21B, KIF26B, KITLG, KLF15, KLF6, KLHDC8A, KLHL13, KLKB1, KRT19, KRT7, KRT80, L1TD1, LAMA4, LAMC2, LAMC3, LAMP3, LAMP5, LEFTY2, LEMD1, LGALS1, LGALS3, LGALSL, LHFPL6, LHX1, LIF, LIMK2, LIN28A, LIN28B, LIX1, LMCD1, LMNA, LMO7, LMOD1, LOC102724652, LOX, LPAR3, LPAR4, LPCAT2, LRIG3, LRP1, LRP2, LRRC15, LRRC32, LRRC66, LSR, LTBP2, LUM, LY6H, LYPD6B, MAB21L1, MAEL, MAL2, MAP2K3, MAP2K6, MAP3K5, MAP3K7CL, MAP3K8, MATN2, MBP, MCAM, ME1, MEDAG, MEF2C, MFAP4, MFSD2A, MGARP, MGLL, MICAL2, MKX, MLC1, MMP14, MMP2, MMRN1, MOB3B, MOV10L1, MPPED2, MRC2, MSC, MSN, MT1E, MT1X, MT2A, MTHFD1L, MVP, MXRA5, MYBPC2, MYLK, MYLK2, MYMX, MYO1B, MYOCD, NALCN, NBEA, NCOR2, NDNF, NDRG1, NDST4, NEFL, NEXN, NFIB, NFIC, NFIX, NIBAN2, NKAIN2, NLGN1, NLRC5, NMU, NNMT, NOTCH1, NPR1, NPY, NPY2R, NR2F1, NR5A2, NRK, NRP1, NSUN7, NT5E, NTM, NUP210, NUP62CL, NUPR1, NXPH2, NXPH4, OLFM3, OLFML2A, OLFML2B, OLFML3, OSBPL10, OSMR, OSTF1, OTX1, P4HA2, PADI2, PAPPA, PAPPA2, PAPSS2, PAQR5, PARD6B, PCDH10, PCDH11X, PCDH8, PDE3B, PDE6B, PDGFRA, PDIA5, PDLIM3, PEA15, PFKFB3, PGF, PGM5, PHLDA1, PHLDA2, PHLDB2, PID1, PIEZO2, PIK3IP1, PIP5K1B, PITX3, PLAAT4, PLAT, PLAUR, PLCD3, PLCH1, PLD1, PLEC, PLEKHA7, PLEKHG4B, PLEKHH1, PLP2, PLPP3, PLPP4, PLPPR2, PMEL, PMEPA1, PMFBP1, PNPLA3, PODN, PODNL1, POSTN, POU2F2, POU3F1, POU3F3, PPFIBP1, PPP1R3C, PPP1R9A, PRDM16, PRDM8, PREX2, PRICKLE1, PRIMA1, PRKAR2B, PRODH, PROX1, PRRT2, PRRX1, PRTG, PTGER2, PTPRE, PTPRU, PTPRZ1, PTX3, PVR, PXDNL, PYGL, PYGM, QPCT, RAB11FIP1, RAB11FIP5, RAB17, RAB19, RAB38, RADX, RALB, RAMP1, RAP1GAP, RAPSN, RARA, RASAL1, RBP7, RBPMS2, RCN3, RDH10, REC8, RELN, RET, REXO2, RFX3, RGL3, RGS10, RGS2, RGS5, RHBDF2, RHOJ, RIPK4, RIPPLY1, RPS6KA2, RSU1, RTN4RL1, RUNX1, RUNX1T1, RUNX2, S100A10, S100A11, S100A16, S100A2, S100A4, S100A6, SACK1B, SAMD9, SAT1, SCG2, SCGB3A2, SCN9A, SCUBE3, SCX, SEC24D, SEMA7A, SERPINE1, SERTAD4, SFXN3, SGCD, SGCG, SGK1, SH2D3C, SH3GL2, SH3GL3, SH3KBP1, SH3RF3, SH3TC2, SIGLEC15, SLC12A8, SLC16A10, SLC16A14, SLC16A9, SLC17A9, SLC1A3, SLC1A6, SLC27A2, SLC2A4, SLC38A5, SLC44A5, SLC46A3, SLC6A1, SLC6A17, SLC7A1, SMAD6, SMAD7, SMIM10L2A, SNCA, SOCS2, SORCS2, SOSTDC1, SOX3, SOX8, SP100, SP8, SPEF2, SPON2, SPRED3, SPRY1, SPRY4, SPSB1, SRGN, SRPX2, SSC5D, ST3GAL1, ST6GAL2, STAT1, STAT4, STC2, STEAP2, STEAP3, STK10, STK17B, STK32B, STON2, STOX1, SUCO, SULT1E1, SYDE2, SYNDIG1, SYNE2, SYNE3, SYNJ2, SYNPO, SYNPO2, SYT13, SYT17, SYTL5, TAFA4, TAGLN2, TENM2, TERT, TFPI, TGFB1, TGFB1I1, TGFBI, TGFBR3, TGM2, THBS1, THBS2, THSD4, THY1, TIGD4, TIMP4, TLCD4, TLL2, TLR4, TM4SF1, TMC3, TMCC2, TMEFF2, TMEM100, TMEM119, TMEM170B, TMEM178A, TMEM232, TMEM255A, TMEM37, TMEM59L, TMEM92, TMEM97, TNC, TNFAIP2, TNFAIP6, TNFRSF9, TNFSF11, TNN, TNNI1, TNS1, TOX2, TPST2, TRIM38, TRIM71, TRNP1, TRPC4, TRPV2, TSBP1, TSHZ3, TSPO, TUBA4A, UBASH3B, ULBP2, UNC13A, USP18, VASP, VAV3, VCAM1, VCAN, VEGFC, VGLL3, VMP1, WDR86, WFDC2, WNT5B, WSCD2, ZNF214, ZNF423, ZNF469, ZNF483, ZNF860, ZYX

Column: Table4.XLSX-PvD-gene_name_x
Caption: Click here for additional data file
Genes (752): ABCA8, ABCC3, ABCD1, ACTA2, ACTN1, ACVR2B, ACVRL1, ADAM12, ADAM19, ADAMTS12, ADAMTS14, ADAMTS16, ADAMTS4, ADAMTS6, ADAMTSL2, ADGRL4, AFF2, AHNAK2, ALDH1A3, ALPL, AMIGO2, ANKRD1, ANKRD18B, ANO4, ANPEP, ANXA5, AOX1, APCDD1L, APELA, APOE, APOL4, AQP1, ARHGAP18, ARHGAP26, ARHGAP31, ARHGDIB, ASPNAT, ATP10A, B4GALT6, BASP1, BCAT1, BCL2, BEGAIN, BGN, BHLHE40, BICC1, BMP1, BMP7, C1QL1, C3AR1, C5orf46, CA11, CADM1, CADM2, CADM3, CALCB, CALD1, CALHM5, CAMK2N1, CAMKV, CARD10, CAV1, CAV2, CAVIN3, CCDC160, CCDC3, CCDC80, CCDC88C, CCDC9B, CCIN, CCN2, CD109, CD274, CD40, CD44, CD82, CDC42EP1, CDC42EP3, CDH11, CDH13, CDH24, CDH7, CDH8, CDKN1A, CDKN2A, CDO1, CEMIP, CFAP144, CFAP52, CFAP95, CFH, CFHR1, CGN, CHAC1, CHRNA1, CHST1, CKB, CLDN11, CLDN3, CLEC11A, CLUL1, CMKLR1, CNKSR2, CNTN1, CNTN5, COL12A1, COL13A1, COL14A1, COL15A1, COL16A1, COL1A1, COL1A2, COL2A1, COL3A1, COL4A1, COL4A3, COL4A4, COL5A1, COL5A3, COL6A2, COL6A3, COL8A1, COL9A1, COLGALT2, CORO2A, CORO2B, CPA4, CPNE4, CPVL, CPXM1, CPXM2, CRABP1, CRB2, CREB3L1, CRISPLD2, CRLF1, CRMP1, CRYAA, CRYAB, CRYBA4, CRYBB1, CRYBG2, CRYGC, CRYGD, CSPG4, CST6, CTHRC1, CTNNA2, CTRB1, CUBN, CUX2, CXCL12, CXCL14, CXCL6, CXCR4, CYP4X1, CYTL1, DAAM2, DACT1, DCBLD1, DCN, DDR2, DENND3, DES, DGKI, DIO2, DIPK1A, DKK1, DLC1, DNAH11, DNAJC3, DOCK4, DOCK5, DPF3, DPYSL3, DSP, DTX4, DUSP2, DUSP29, DUSP4, DUSP6, DYNLT3, DYSF, EBF1, ECM1, EDIL3, EDN2, EDNRA, EEF2K, EFNA1, EFNA5, EHD2, ELL2, ELN, ELOVL3, ELOVL7, EMILIN1, EMILIN3, EMP1, ENG, ENTREP1, EPAS1, EPHA10, EPHB2, EPHB3, ERBB4, ERC2, ERG, ESRP1, ETV1, ETV4, ETV5, EVA1A, F13A1, F2RL1, FABP4, FABP5, FAM169A, FBLIM1, FBLN5, FBLN7, FBN1, FBN3, FERMT1, FGD4, FGF19, FGF4, FGF5, FHL3, FIBCD1, FILIP1, FKBP1A, FKBP1C, FLRT3, FLT1, FMN1, FN1, FOLR1, FOSL2, FOXC2, FOXD1, FOXN4, FOXO1, FOXS1, FST, FSTL3, FXYD5, FZD3, GALNT14, GALNT2, GALNT3, GALNT6, GAS1, GATA3, GATA6, GBP2, GBP3, GBX2, GDF15, GDF3, GJA8, GJB2, GJC2, GLB1L2, GLI1, GLT8D2, GNAL, GPA33, GPD1, GPM6A, GPR143, GPR19, GPR27, GREM1, GREM2, GRIA1, GRIA3, GRIA4, GRIN2D, GSG1L, GSN, GSTP1, GXYLT2, GZMA, H1-1, HAPLN1, HAVCR2, HECW2, HERPUD1, HES3, HEY1, HEY2, HFM1, HHIP, HIC1, HIF1A, HMGA1, HOXB2, HOXB3, HR, HSPA5, HTR7, HTRA1, HTRA3, ID2, ID4, IER3, IFITM10, IGDCC3, IGFBP3, IGFBP4, IGFBP5, IGFBP7, IGFL3, IKZF2, IL11, IL4R, IMPA2, INHBA, INHBB, IRF6, IRS4, IRX3, ISLR, ISLR2, ISYNA1, ITGA1, ITGA11, ITGA3, ITGA4, ITGA5, ITGB1, ITM2A, ITM2C, ITPKB, JAG1, JCAD, JUNB, KANK4, KCNE4, KCNG1, KCNH1, KCNJ4, KCNJ5, KCNK6, KCNS3, KIAA0513, KIAA1549L, KIAA1755, KIF21B, KIF26B, KITLG, KLF15, KLF6, KLHDC8A, KLHL13, KLHL23, KLKB1, KRT19, KRT7, KRT80, L1TD1, LAMA4, LAMC2, LAMC3, LAMP3, LAMP5, LEFTY2, LEMD1, LGALS1, LGALS3, LGALSL, LHFPL6, LHX1, LIF, LIMK2, LIN28A, LIN28B, LIX1, LMCD1, LMNA, LMO7, LMOD1, LOX, LPAR3, LPAR4, LPCAT2, LRIG3, LRP1, LRP2, LRRC15, LRRC32, LRRC66, LSR, LTBP2, LUM, LY6H, LYPD6B, MAB21L1, MAEL, MAL2, MAP2K3, MAP2K6, MAP3K5, MAP3K7CL, MAP3K8, MATN2, MBP, MCAM, ME1, MEDAG, MEF2C, MFAP4, MFSD2A, MGARP, MGLL, MICAL2, MKX, MLC1, MMP14, MMP2, MMRN1, MOB3B, MOV10L1, MPPED2, MRC2, MSC, MSN, MT1E, MT1X, MT2A, MTHFD1L, MVP, MXRA5, MYBPC2, MYLK, MYLK2, MYO1B, MYOCD, NALCN, NBEA, NCOR2, NDNF, NDRG1, NDST4, NEFL, NEXN, NFIB, NFIC, NFIX, NIBAN2, NKAIN2, NLGN1, NLRC5, NMU, NNMT, NOTCH1, NPR1, NPY, NPY2R, NR2F1, NR5A2, NRK, NRP1, NSUN7, NT5E, NTM, NUP210, NUP62CL, NUPR1, NXPH2, NXPH4, OLFM3, OLFML2A, OLFML2B, OLFML3, OSBPL10, OSMR, OSTF1, OTX1, P4HA2, PADI2, PAPPA, PAPPA2, PAPSS2, PAQR5, PARD6B, PCDH10, PCDH11X, PCDH8, PDE3B, PDE6B, PDGFRA, PDIA5, PDLIM3, PEA15, PFKFB3, PGF, PGM5, PHLDA1, PHLDA2, PHLDB2, PID1, PIEZO2, PIK3IP1, PIP5K1B, PITX3, PLAAT4, PLAT, PLAUR, PLCD3, PLCH1, PLD1, PLEC, PLEKHA7, PLEKHG4B, PLEKHH1, PLP2, PLPP3, PLPP4, PLPPR2, PMEL, PMEPA1, PMFBP1, PNPLA3, PODN, PODNL1, POSTN, POU2F2, POU3F1, POU3F3, PPFIBP1, PPP1R3C, PPP1R9A, PRDM16, PRDM8, PREX2, PRICKLE1, PRIMA1, PRKAR2B, PRODH, PROX1, PRRT2, PRRX1, PRTG, PTGER2, PTPRE, PTPRU, PTPRZ1, PTX3, PVR, PXDNL, PYGL, PYGM, QPCT, RAB11FIP1, RAB11FIP5, RAB17, RAB19, RAB38, RADX, RALB, RAMP1, RAP1GAP, RAPSN, RARA, RASAL1, RBP7, RBPMS2, RCN3, RDH10, REC8, RELN, RET, REXO2, RFLNA, RFX3, RGL3, RGS10, RGS2, RGS5, RHBDF2, RHOJ, RIPK4, RIPPLY1, RPS6KA2, RRM2, RSU1, RTN4RL1, RUNX1, RUNX1T1, RUNX2, S100A10, S100A11, S100A16, S100A2, S100A4, S100A6, SACK1B, SAMD9, SAT1, SCG2, SCGB3A2, SCN9A, SCUBE3, SCX, SEC24D, SEMA7A, SERPINE1, SERTAD4, SFXN3, SGCD, SGCG, SGK1, SH2D3C, SH3GL2, SH3GL3, SH3KBP1, SH3RF3, SH3TC2, SIGLEC15, SLC12A8, SLC16A10, SLC16A14, SLC16A9, SLC17A9, SLC1A3, SLC1A6, SLC27A2, SLC2A4, SLC38A5, SLC44A5, SLC46A3, SLC6A1, SLC6A17, SLC7A1, SMAD6, SMAD7, SNCA, SOCS2, SORCS2, SOSTDC1, SOX3, SOX8, SP100, SP8, SPEF2, SPON2, SPRED3, SPRY1, SPRY4, SPSB1, SRGN, SRPX2, SSC5D, ST3GAL1, ST6GAL2, STAT1, STAT4, STC2, STEAP2, STEAP3, STK10, STK17B, STK32B, STON2, STOX1, SUCO, SULT1E1, SYDE2, SYNDIG1, SYNE2, SYNE3, SYNJ2, SYNPO, SYNPO2, SYT13, SYT17, SYTL5, TAFA4, TAGLN2, TENM2, TERT, TFPI, TGFB1, TGFB1I1, TGFBI, TGFBR3, TGM2, THBS1, THBS2, THSD4, THY1, TIGD4, TIMP4, TLCD4, TLL2, TLR4, TM4SF1, TMC3, TMCC2, TMEFF2, TMEM100, TMEM119, TMEM170B, TMEM178A, TMEM232, TMEM255A, TMEM37, TMEM59L, TMEM92, TMEM97, TNC, TNFAIP2, TNFAIP6, TNFRSF9, TNFSF11, TNN, TNNI1, TNS1, TOX2, TPST2, TRIM38, TRIM71, TRNP1, TRPC4, TRPV2, TSBP1, TSHZ3, TSPO, TUBA4A, UBASH3B, ULBP2, UNC13A, USP18, VASP, VAV3, VCAM1, VCAN, VEGFC, VGLL3, VMP1, WDR86, WFDC2, WNT5B, WSCD2, ZNF214, ZNF423, ZNF469, ZNF483, ZNF860, ZYX

Column: Table4.XLSX-PvM-gene_id
Caption: Click here for additional data file
Genes (995): A4GALT, ABAT, ABCA8, ABCC3, ABI3BP, ACKR3, ACTN3, ACVR2B, ACVRL1, ADAM12, ADAMTS10, ADAMTS14, ADAMTS16, ADAMTS8, ADAMTSL1, ADAMTSL2, ADAMTSL3, ADD2, ADGRA2, ADGRB2, ADGRL4, ADM2, AEBP1, AFAP1, AHNAK2, AK1, ALDH1A3, ALDH1B1, ALDH1L2, ALPL, ANGPTL4, ANGPTL7, ANKH, ANKRD1, ANKRD44, ANO2, ANO5, ANOS1, ANPEP, ANXA11, ANXA5, AOX1, AP1S3, APBB2, APCDD1L, APELA, APOL2, APOL4, AQP1, AQP4, AQP5, ARC, ARHGAP22, ARHGAP31, ARHGDIB, ARHGEF16, ARHGEF37, ARHGEF4, ARID3A, ARID3B, ARPC1B, ATL3, ATP10A, ATP1A3, ATP8B1, ATRNL1, B2M, B3GAT1, B4GALNT3, B4GALT1, B4GALT6, BACE2, BCAT1, BCL2, BCL3, BDKRB2, BEGAIN, BGN, BHLHE40, BHLHE41, BICC1, BLID, BMP1, BMP7, BNC2, BRSK2, BSN, BTBD19, BTN3A3, C1QL1, C1QTNF1, C1QTNF3, C1QTNF6, C1R, C1S, C3AR1, C3orf70, C4A, C4B, C5orf46, CA8, CABCOCO1, CADM2, CADM3, CALCB, CALD1, CALHM5, CAPG, CARD10, CAV1, CAV2, CAVIN2, CCDC200, CCDC88C, CCDC9B, CCIN, CCL2, CCL26, CCN3, CCND2, CD109, CD274, CD40, CD55, CD82, CD9, CDA, CDC42EP3, CDH1, CDH11, CDH7, CDKN1A, CDKN2A, CDR2, CDS1, CECR2, CEMIP, CERCAM, CFAP144, CFH, CFHR1, CFI, CGN, CGNL1, CHAC1, CHD7, CHI3L1, CHODL, CHPF, CHPF2, CHRNA1, CHST1, CHST11, CHST6, CHST9, CLCF1, CLDN11, CLDN2, CLEC11A, CLSTN2, CMKLR1, CMYA5, CNKSR1, CNTN5, COL11A1, COL12A1, COL13A1, COL14A1, COL15A1, COL16A1, COL1A1, COL1A2, COL24A1, COL2A1, COL3A1, COL4A1, COL4A3, COL4A4, COL5A1, COL5A2, COL6A1, COL6A2, COL8A1, COL8A2, COL9A1, COPZ2, CORO2A, CORO2B, CPA4, CPNE4, CPS1, CPT1A, CPXM2, CRABP1, CREB3L1, CRISPLD2, CRLF1, CRYAA, CRYBA1, CRYBA4, CRYBB1, CRYBB2, CRYBB3, CRYBG1, CRYBG2, CRYGC, CRYGD, CRYGS, CSDC2, CSPG4, CST6, CTHRC1, CTNNA2, CTSA, CTSB, CUX2, CXCL12, CXCL6, CXCR4, CYP4X1, CYTL1, DAAM2, DACH2, DACT1, DACT3, DAZL, DCBLD1, DCC, DCN, DDR2, DDX25, DEPTOR, DES, DGKI, DHRS3, DIO2, DIPK1A, DKK3, DLGAP1, DMRTC1B, DNAH11, DOCK5, DPF3, DPYSL3, DSC3, DSP, DTX3L, DUSP2, DUSP29, DYNC1I1, DYNLT3, DYSF, EBF1, EDIL3, EDN2, EDNRA, EEF2K, EFEMP1, EFNA1, EFNA5, EGR1, EHBP1L1, EHD2, ELN, ELOVL3, EMILIN1, EMP1, EMP3, ENG, ENPP5, EOGT, EPAS1, EPHB2, EPHB3, EPHX1, EPS8, EPSTI1, ERAP2, ERBB4, ERG, ERRFI1, ESRP1, ETV4, ETV5, ETV6, EVA1A, EVA1C, F13A1, F2RL1, FABP4, FABP5, FAM114A1, FAP, FBLIM1, FBLN1, FBLN2, FBLN5, FBLN7, FBN1, FBXL8, FGD4, FGF13, FGF19, FGF4, FGF5, FGF8, FHL1, FHL2, FIBCD1, FIBIN, FIGNL2, FILIP1L, FLRT2, FLT1, FLT4, FMN1, FMNL3, FN1, FNDC1, FOLR1, FOS, FOSB, FOXC1, FOXC2, FOXD1, FOXN4, FOXP1, FOXS1, FRMD6, FSIP2, FST, FSTL3, FUT8, FXYD5, GABRE, GADD45B, GAL3ST3, GALNT1, GALNT14, GALNT18, GALNT5, GAS6, GASK1B, GATA3, GATA6, GBA1, GBP2, GBP3, GBX2, GDF15, GDF3, GEM, GFOD1, GJA3, GJA8, GJB2, GJC2, GLB1L2, GLIPR1, GLIPR2, GLIS2, GLP1R, GLS, GLT8D2, GNAL, GPA33, GPD1, GPR143, GPRC5A, GRB7, GREB1, GREM1, GREM2, GRIA1, GRIN2D, GSG1L, GSN, GUCY1A1, GXYLT2, H1-1, HAPLN1, HAPLN3, HAS3, HAVCR2, HCN2, HERC6, HERPUD1, HFM1, HIC1, HIC2, HIF1A, HLA-A, HLA-B, HLA-C, HLA-DPB1, HLA-E, HLA-G, HMCN1, HMGA1, HOXB2, HOXB3, HR, HRH2, HS3ST3B1, HSPB1, HSPB7, HTR7, HTRA1, HTRA3, IDO1, IFI16, IFIH1, IFITM10, IGDCC3, IGF2, IGFBP4, IGFBP5, IGFBP7, IGFL2, IGFL3, IL17RD, IL1RAP, IL27RA, IL34, IL4R, INHBA, INHBB, INHBE, IRAG1, IRF6, IRS4, IRX2, IRX3, IRX5, ISG15, ISLR, ISLR2, ITGA11, ITGA3, ITGA4, ITGA5, ITGA8, ITGAV, ITGB1, ITGB4, ITGB5, ITM2C, ITPR2, JCAD, JUN, JUNB, KANK2, KCNE4, KCNG3, KCNJ13, KCNJ4, KCNJ5, KCNK6, KCNS3, KCTD12, KDELR3, KDR, KHDRBS2, KIAA0040, KIAA1755, KIRREL2, KLF10, KLF15, KLF2, KLF6, KLF9, KLHDC8A, KLKB1, KREMEN2, KRT7, KRT80, L1TD1, LACC1, LAMA4, LAMC2, LAMP3, LBH, LEFTY2, LEMD1, LGALS1, LGALS3, LGALS3BP, LGR5, LHFPL1, LHX1, LIF, LIM2, LIMK2, LIN28A, LIN28B, LIX1, LMCD1, LMNA, LMO1, LMO3, LMO7, LOC102724652, LOX, LOXL1, LOXL2, LOXL4, LPAR3, LPAR4, LPCAT2, LRIG3, LRP1, LRP10, LRP2, LRRC15, LRRC32, LRRC66, LSAMP, LTBP1, LTBP2, LTBP3, LTBR, LUM, LY6E, LYNX1, LYPD6B, MACC1, MAEL, MAP2K3, MAP2K6, MAP3K5, MAP3K7CL, MBP, MCAM, MCC, MDFI, ME1, MED12L, MEDAG, MEF2C, MEIS3, MFAP4, MFAP5, MFSD1, MFSD2A, MGLL, MGP, MGST2, MICAL2, MKX, MLC1, MMP14, MMP2, MMP23B, MMRN1, MN1, MOB3B, MORC4, MOV10L1, MRC2, MSC, MSI1, MSLN, MSN, MSRB3, MT1E, MT1G, MT1X, MT2A, MTCL1, MTMR11, MTUS2, MVP, MX1, MYH11, MYLK, MYO1E, MYO5B, N4BP3, NACC2, NALCN, NAV2, NCOA7, NCOR2, NDEL1, NDST4, NECAB2, NEK6, NEXN, NFIB, NFIC, NFIX, NFKBIZ, NGF, NID2, NIPAL2, NKAIN2, NLRC5, NMI, NNMT, NOX4, NPAS2, NPL, NPY2R, NR1H4, NR2F1, NR4A1, NR5A2, NR6A1, NRK, NRP1, NT5E, NTF3, NTM, NTN1, NTS, NUP62CL, NUPR1, NXPH2, NXPH4, OAS3, OLFM3, OLFML1, OLFML2A, OLFML3, OSBPL10, OSMR, OSR1, OTX1, P4HA2, P4HA3, PADI2, PAK3, PALM, PAPPA, PAPPA2, PAPSS2, PAQR5, PARD6B, PARP12, PARP9, PCDH10, PCDH11X, PCDH15, PCDH8, PCOLCE2, PDE3B, PDE4A, PDE4B, PDGFRL, PDIA5, PDK4, PDLIM3, PDLIM4, PDZD2, PDZRN3, PEA15, PHETA2, PHLDA1, PHLDA3, PHLDB2, PID1, PIEZO1, PIEZO2, PIP5K1B, PITX3, PLA2R1, PLAAT4, PLAAT5, PLAT, PLAUR, PLBD2, PLCD3, PLEKHA2, PLEKHG4B, PLOD1, PLOD2, PLP2, PLPP4, PLPPR1, PLPPR2, PLPPR4, PLXND1, PMEL, PMEPA1, PML, PMP22, PODN, PODNL1, POSTN, POU6F2, PPIC, PPP1R13L, PPP1R14A, PPP1R18, PPP1R3C, PPP1R9A, PRDM8, PRICKLE1, PRIMA1, PRKAA2, PRKAR2B, PROX1, PRR5L, PRSS12, PRTG, PRUNE2, PSMB8, PTGER2, PTGIS, PTH1R, PTK7, PTPN3, PTPRE, PTPRU, PTPRZ1, PVR, PXDC1, PXDNL, PYCR1, PYGL, QPCT, QSOX1, RAB11FIP4, RAB11FIP5, RAB15, RAB17, RAB38, RAB7B, RADX, RAP1GAP, RARA, RARB, RARG, RASA3, RASAL1, RASGRP2, RASSF2, RBM11, RBM24, RBP1, RBP5, RBP7, RCN3, RET, REXO2, RFX3, RGS10, RGS16, RGS4, RHBDF2, RHOB, RHOC, RHOD, RHOJ, RIMS1, RIPK4, RIPOR2, RIPPLY1, RNF207, RRAS, RRBP1, RSU1, RTN4RL1, RUNX1, RUNX1T1, RUNX2, S100A10, S100A11, S100A16, S100A2, S100A4, S100A6, S100B, SACK1B, SAMD14, SAMD9, SAT1, SATB2, SBSPON, SCG2, SCGB3A2, SCNN1A, SCX, SDK2, SEC14L5, SEC24D, SELENOM, SELENOP, SELENOW, SEMA7A, SEPTIN4, SERINC3, SERPINE2, SERPINH1, SERTAD4, SFRP4, SFXN3, SGCD, SGCG, SGMS2, SH3GL3, SH3PXD2A, SH3RF3, SH3TC2, SHISA4, SHROOM2, SIM2, SIX1, SKAP2, SKIL, SLC12A8, SLC15A1, SLC15A2, SLC16A12, SLC16A14, SLC17A9, SLC19A3, SLC1A3, SLC1A6, SLC25A20, SLC34A2, SLC35C1, SLC35F1, SLC36A1, SLC37A1, SLC38A5, SLC46A3, SLC6A1, SLC6A17, SLC6A6, SLC7A7, SLC8B1, SLCO1A2, SLFN5, SMAD7, SMIM10L2A, SMOC2, SMPD1, SMPDL3B, SMTN, SNCA, SNPH, SOCS2, SORCS2, SOX3, SOX6, SP100, SP110, SP8, SPARC, SPEF2, SPEG, SPON2, SPRED3, SPRY1, SPRY4, SPSB1, SPSB4, SPX, SRGN, SSC4D, SSC5D, SSH1, SSPN, SST, ST3GAL1, ST6GAL2, ST6GALNAC5, STAT1, STAT4, STC1, STEAP3, STING1, STK10, STK17A, STK17B, STOM, STON2, SUCO, SUGCT, SULF2, SULT1E1, SUSD6, SYNDIG1, SYNJ2, SYNPO, SYNPO2, SYT13, SYT9, TAFA4, TAGLN2, TAP1, TAP2, TBC1D10A, TBC1D2, TBC1D2B, TBC1D8B, TC2N, TCAF2, TCF15, TCIM, TENT5A, TERT, TES, TEX15, TFPI2, TGFB1, TGFB1I1, TGFB2, TGFB3, TGFBI, TGFBR2, TGFBR3, TGM1, TGM2, THBS1, THBS2, THSD4, THY1, TICAM1, TIGD4, TIMP1, TIMP3, TINAGL1, TLL2, TLR4, TM4SF1, TMBIM1, TMC3, TMCC2, TMEFF2, TMEM100, TMEM106A, TMEM119, TMEM130, TMEM232, TMEM59L, TMEM87B, TMEM92, TMEM97, TMPRSS2, TMTC1, TNC, TNFAIP2, TNFAIP6, TNFRSF10A, TNFRSF13C, TNFSF11, TNFSF12, TNNT2, TNS1, TNS2, TPCN1, TRADD, TRIM14, TRIM22, TRIM38, TRIM47, TRIM62, TRIM71, TRMT9B, TRPM3, TRPV2, TSC22D1, TSKU, TSLP, TSPO, TUBA4A, TXNDC5, UBA7, UBASH3B, ULBP2, UNC13A, UNC5A, VASP, VCAM1, VCAN, VEGFC, VGLL3, VMP1, VTN, WNT5B, WNT8B, WSCD2, WWTR1, XDH, ZCCHC24, ZMAT3, ZNF423, ZNF469, ZNF483, ZNF703, ZNF730, ZNF860, ZNFX1
